Paper: PMC11527450
Source: Rummagene, which extracts columns of genes from supplementary tables. Genes are given as human symbols even where the study used another organism, and not in the table's order.

Column: jci-134-175147-s204.xlsx-1H-Unnamed_10
Genes (5): CD82 CRYBG1 DENND2B MMP11 ST7

Column: jci-134-175147-s204.xlsx-1H-Unnamed_11
Genes (6): CD82 CRYBG1 DENND2B MMP11 SDCBP ST7

Column: jci-134-175147-s204.xlsx-S1E-Unnamed_8
Genes (7): CD82 CFD CRYBG1 DENND2B MMP11 SDCBP ST7
